Paper: PMC10881709
Gene lists read by software from the paper's tables and supplementary files (Rummagene). Names were converted to human gene symbols, whatever the organism studied; row order is not kept.

Column: 439_2023_2637_MOESM1_ESM.xlsx-Top_lethal_genes-Table_S2_A_list_of_genes_with_gene_carrier_rate_0_005_or_higher_identified_in_all_populations_or_a_specific_ethnic_group
Genes (136): ABCC6, ABCF1, ACADM, ACADVL, ACE, ADAMTS2, ADM, AKNA, ALG1, ALG8, ANKRD17, ASPA, ATR, BBS1, BCKDHB, BCS1L, BOD1, CACNA1B, CADPS, CDK11A, CEP290, CFTR, CHRNE, COL7A1, CPT2, DAZAP1, DHCR7, DHDDS, DLD, DNMT3B, DSCAM, ELAVL3, EP400, ETFDH, F2, F7, FHOD3, FKRP, FKTN, FLII, GAK, GALT, GART, GBE1, GEMIN2, GLDC, GLE1, GNPTAB, GUCY2D, HADHA, HAT1, HBB, HEMK2, HIP1, HTR2B, HYLS1, KDM6B, KIAA0586, KMT2E, LAPTM4B, LCT, LIMCH1, LIPT1, MBD4, MCCC2, MED16, MMACHC, MST1R, MTHFR, MTR, MYO18A, NABP2, NADK, NDUFAF5, NDUFV1, NLRP7, NPC2, NPHS1, NUP214, P3H1, PDS5B, PEX2, PEX7, PFKM, PHKB, PKHD1, PLCB3, PMM2, POLG, POLR3B, POP4, PRKRA, PTGS2, PTPRS, PYGM, RAD51B, RARS2, RBBP6, RBM26, RBM33, RHBDL1, RIF1, ROBO3, RYR1, SAR1B, SBDS, SCO2, SETD1B, SHOX2, SLC17A5, SLC23A1, SLC23A2, SLC26A2, SLC2A8, SMARCAL1, SNAPC1, SNX27, SPEF2, SPEG, SPINK5, STK38, STOX2, SURF1, SYNE1, TDG, TFAM, TGM1, TMEM67, TRIM59, TSG101, TTN, ULK4, WNK1, XIRP2, YARS2, ZFPM1
